Gene lists read by software from the paper's tables and supplementary files (Rummagene). Names were converted to human gene symbols, whatever the organism studied; row order is not kept.

Genes (6): CHI3L1, COL1A1, COL1A2, CRP, IL33R, MMP8
Column: 41598_2026_70106_MOESM1_ESM.pdf-2-GENE_SYMBOL

Genes (7): COL11A2, CTSB, MPO, S100A12, SPP1, TIMP1, VSIG4
Column: 41598_2026_70106_MOESM1_ESM.pdf-4-LCN2

Genes (5): IL18BP, LBP, NUCB1, PLA2G2A, VCAN
Column: 41598_2026_70106_MOESM1_ESM.pdf-5-MARCKS

Genes (5): DPP3, GPI, HSP90AA1, NID1, S100A9
Column: 41598_2026_70106_MOESM1_ESM.pdf-12-COL6A1

Genes (5): CCN2, HSP90AB1, LTBP2, ORM1, PSMA4
Column: 41598_2026_70106_MOESM1_ESM.pdf-16-TALDO1

Genes (6): CD163, CD177, GSTO1, PRKCSH, PSMA3, PSMB4
Column: 41598_2026_70106_MOESM1_ESM.pdf-23-YWHAG

Genes (6): BASP1, CAST, GALNT2, GANAB, ICAM1, SIRPB1
Column: 41598_2026_70106_MOESM1_ESM.pdf-29-FGL2

Genes (8): ALDOA, ARHGAP1, F8, IGFBP4, LAMC1, NPC2, SERPINA3, SERPINB1
Column: 41598_2026_70106_MOESM1_ESM.pdf-30-EPHB4

Genes (6): CST3, GRN, HSPA8, LGALS3BP, PGK1, SIRPA
Column: 41598_2026_70106_MOESM1_ESM.pdf-31-VCAM1

Genes (8): ADAMTSL2, BIN2, C1RL, ITIH3, LAMB1, MCAM, MINPP1, SEMA4B
Column: 41598_2026_70106_MOESM1_ESM.pdf-32-LRG1

Genes (8): CFI, F10, FCN3, GPNMB, ITGB1, ITIH4, LAMP1, RAB10
Column: 41598_2026_70106_MOESM1_ESM.pdf-33-MEGF8

Genes (5): ADAMTS13, C1QB, C3, CFH, ITGB3
Column: 41598_2026_70106_MOESM1_ESM.pdf-48-PCOLCE

Genes (11): A1BG, ADIPOQ, CDH13, CETP, CPB2, CRISP3, ECM1, GC, PI16, SHBG, SUN3
Column: 41598_2026_70106_MOESM1_ESM.pdf-49-CHL1

Genes (5): APOB, ATRN, C6, IL1RAP, LCAT
Column: 41598_2026_70106_MOESM1_ESM.pdf-50-CNTN1

Genes (8): APOF, APOH, CRTAC1, FAP, HABP2, NCAM1, SERPINA6, UMOD
Column: 41598_2026_70106_MOESM1_ESM.pdf-51-TUBB1

Genes (6): CACNA2D1, CLEC3B, ITIH1, KIT, PON1, SERPIND1
Column: 41598_2026_70106_MOESM1_ESM.pdf-55-GSN

Genes (11): APOA4, APOC4, APOD, CNDP1, FETUB, HGFAC, KLKB1, PROZ, RBP4, SELENOP, SERPINC1
Column: 41598_2026_70106_MOESM1_ESM.pdf-56-BCHE

Genes (11): AFM, AHSG, APOC1, DBH, GPLD1, HRG, ITIH2, PCYOX1, PGLYRP2, PON3, PROC
Column: 41598_2026_70106_MOESM1_ESM.pdf-57-APOM

Genes (7): F12, IGFALS, IGFBP3, SERPINA4, SERPINA5, SPP2, TTR
Column: 41598_2026_70106_MOESM1_ESM.pdf-58-PLG

Genes (10): CHI3L1, CPA1, CRP, LBP, MMP8, S100A12, S100A8, S100A9, SAA1, SAA2
Column: 41598_2026_70106_MOESM1_ESM.pdf-59-GENE

Genes (6): CAT, IL33R, MMP9, NUCB1, ORM1, PRSS2
Column: 41598_2026_70106_MOESM1_ESM.pdf-60-REG1B

Genes (5): LTA4H, PSMA1, PSMA6, PSMB7, VIM
Column: 41598_2026_70106_MOESM1_ESM.pdf-65-APOA5

Genes (9): ABI3BP, ATRN, CTSD, CTSZ, ECM1, EPHB4, IGFBP4, LCP1, MAN1A1
Column: 41598_2026_70106_MOESM1_ESM.pdf-70-GALNT2

Genes (9): ACE, BTD, CHL1, CNTN1, F13A1, GPNMB, ITIH1, NCAM1, SELENOP
Column: 41598_2026_70106_MOESM1_ESM.pdf-71-CDH13

Genes (12): AFM, AHSG, APOA4, APOD, CLEC3B, CRISP3, CRTAC1, FAP, GPLD1, ITIH2, KLKB1, SERPIND1
Column: 41598_2026_70106_MOESM1_ESM.pdf-72-SELL

Genes (7): ADA2, FETUB, GSN, HGFAC, HRG, IGFBP3, SERPINA4
Column: 41598_2026_70106_MOESM1_ESM.pdf-73-PGLYRP2

Genes (6): CD163, GANAB, HSP90AA1, MARCKS, PSAP, SERPINB1
Column: 41598_2026_70106_MOESM1_ESM.pdf-74-GENE

Genes (6): AFM, C6, F2, LRG1, MAN1A1, PTPRJ
Column: 41598_2026_70106_MOESM1_ESM.pdf-75-COTL1

Genes (9): APOE, APOH, F9, HABP2, PCYOX1, PLG, PRDX2, PROC, SNCA
Column: 41598_2026_70106_MOESM1_ESM.pdf-76-APOF

Genes (5): APOC2, APOC3, APOC4, BPGM, CPA1
Column: 41598_2026_70106_MOESM1_ESM.pdf-77-APOA5

Paper: PMC13547407
